Gene lists read by software from the paper's tables and supplementary files (Rummagene). Names were converted to human gene symbols, whatever the organism studied; row order is not kept.

Genes (5): PROM1 POU5F1 NANOG SOX2 ABCG2
Column: cancers-12-00196.nxml--Antigen
Caption: did not show any evidence of gradual selection for any of the evaluated proteins (**Table 2**)  Immunohistochemical analysis of primary tumor tissue and xenograft tumor tissues%TCSOX2OCT4NANOGNestinCD133ABCG2

Paper: PMC7016569
